Paper: PMC10891658
Gene lists read by software from the paper's tables and supplementary files (Rummagene). Names were converted to human gene symbols, whatever the organism studied; row order is not kept.

Column: viruses-16-00208.nxml-Table_2-MCMV
Genes (9): IL17A, CXCL10, CCL2, CCL4, CXCL9, CCL5, IL10, IL6, IL18
